Source: Rummagene, which extracts columns of genes from supplementary tables. Genes are given as human symbols even where the study used another organism, and not in the table's order.

Genes (350): ABCB7 ACAD8 ACKR1 ADAM32 AFMID AGTPBP1 ALAS1 ALDH16A1 ALOX5AP ALX3 ALYREF AMOTL2 ANKRA2 ANP32B ANXA3 ANXA4 ANXA5 ARF5 ARFGAP3 ARNT2 ARPC1A ARRDC2 BCL2A1 BLVRB BNC1 BOD1 BRINP3 C12orf57 C1QA C1QB C1QC C1orf162 C1orf54 C5AR1 CAP1 CC2D2B CCDC170 CCNB3 CD200 CD28 CD3D CD81 CDH13 CDK5 CEBPD CELA2B CFD CGN CHCHD2 CHL1 CHMP2A CIMAP3 CISD1 CLC CLEC10A CLIC1 CMKLR2 CNGA1 COMMD3 COMP COPRS COTL1 CPNE2 CPNE4 CRIM1 CRIP1 CRLF1 CSF1R CSF2RB CST6 CTNNB1 CXCL17 CXCR2 CYFIP1 CYP4X1 DAPL1 DCTN1 DDIT4 DDX23 DHRS9 DNER DPYSL2 DRAP1 E2F8 ECHS1 EIF3G EMC4 EMX1 EPB41L2 EPHA2 ETFB EVI2B EXOC6B FAM162B FAT4 FAU FBLN5 FBXW12 FCER1G FCGR3B FCN1 FMO3 FOXA3 FOXQ1 FTH1 FTO GARIN6 GLIPR2 GLIS2 GLUL GNAI2 GNB2 GPR171 GSDMD GZMA GZMB GZMH HCK HCN1 HLA-DPB1 HLA-DRA HOXC10 HRAS HSPE1 ID1 IFI6 IFT70A IFTAP IGFBP2 IGFBP3 IGFBP6 IGFBP7 IGSF11 IGSF5 IL1R1 ISOC2 ITGAM ITGB1BP1 ITGB2 ITK KAT7 KCNJ3 KCTD19 KCTD21 KDR KIF16B KRTAP17-1 LAMTOR4 LAPTM5 LGALS1 LRP2 LRP4 LRRC32 LRRN1 LYVE1 MAD2L2 MAST1 MATR3 MCOLN3 MEIG1 METAP1 METRNL MGARP MGMT MICOS13 MID1IP1 MIF MNDA MPEG1 MPG MRPL10 MRPL54 MRPL9 MRPS6 MS4A4A MS4A7 MSS51 MTCH1 MTFMT MYD88 MYO5C NAIP NAP1L2 NBEA NCF2 NCKAP5 NDRG1 NDUFA3 NDUFB10 NEB NECAP1 NFIL3 NKAIN1 NMU NOSIP NPC2 NR3C2 NRSN1 NT5C3B NUAK1 NUDT12 NXPE4 OOSP2 OR2F2 OTOGL P2RY13 P2RY8 PARG PCDHB9 PDK4 PEX1 PFDN1 PGAM1 PHLDA3 PILRA PIM3 PIP5K1B PITPNA PLA2G7 PLAC8 PLEK2 PPIB PPIL1 PPP1R14B PRADC1 PRAME PRDX3 PRDX4 PREB PREX1 PRICKLE2 PRIMA1 PRNP PROK2 PRSS36 PSMC3 PSME1 PSMG3 PSPH PTAR1 PTER PTPRZ1 PXDNL PYCARD RAB13 RABAC1 RAC2 RAC3 RANBP6 RASGRP3 RBM11 REST RGS18 RILP RINT1 RNF103 RNF128 RNF183 RNF212B ROMO1 RPA2 RPL10A RPL19 RPL36 RPS12 RSAD1 RYR2 S100A12 S100A4 S100A8 S100A9 S100P SACK1B SAR1A SBSN SBSPON SCAND3 SCUBE2 SECISBP2L SELL SEMA4B SERP1 SERPINA1 SIRPB2 SLA SLC1A5 SLC25A5 SLC25A6 SLC26A9 SLC27A6 SLC35G3 SLC4A4 SLIRP SMIM17 SMIM43 SNX14 SOSTDC1 SPAG4 SPHKAP SPI1 STAM STEAP2 STK38L STT3B SUCO SUSD4 SYNM SYT13 TAF1A TAS2R13 TCEAL1 TCEAL2 TCEAL7 TGFBR2 TICAM1 TMEM179 TMEM256 TMEM50A TMEM63C TOB1 TOR1B TRAPPC5 TRIM55 TRNP1 TSC22D3 TSPAN15 TSTD1 TUBB6 TUFT1 TYROBP UBA3 UBC UBP1 UNC45B UQCRB UQCRC1 USE1 VAMP8 VMO1 VNN2 VPS13A VSIG4 VWC2 WDR11 WDR47 WIF1 XK ZDHHC20 ZFP2 ZNHIT1
Column: 12920_2022_1232_MOESM6_ESM.xls-Sheet1-Additional_file_6_Differentially_expressed_mRNAs_in_AF_samples_compared_with_SR_samples
Caption: the screening criteria of adjusted P value < 0.05 were presented in Additional file **6**  Additional file 6. Differentially expressed mRNAs in AF samples compared with SR samples

Genes (21): BOD1 CHL1 CRIM1 CSF1R DDIT4 DPYSL2 FOXQ1 KAT7 MATR3 NR3C2 PITPNA PTAR1 RAC3 REST RPA2 SEMA4B SLC1A5 STAM SUCO TGFBR2 TOB1
Column: 12920_2022_Article_1232.nxml--Unnamed_0; 12920_2022_1232_MOESM7_ESM.xls-Sheet1-Unnamed_1
Caption: predict the miRNAs that interact with DElncRNAs based on miRcode database. A total of **2**  Differentially expressed mRNAs in the ceRNA networkSLC1A5RESTPITPNARAC3FOXQ1CSF1RBOD1RPA2DPYSL2DDIT4KAT7TOB1NR3C2SEMA4BCHL1CRIM1TGFBR2SUCOSTAMMATR3PTAR1

Paper: PMC8996407
